Paper: PMC8902721
Gene lists read by software from the paper's tables and supplementary files (Rummagene). Names were converted to human gene symbols, whatever the organism studied; row order is not kept.

Column: 12906_2022_3534_MOESM2_ESM.xlsx-Table-S2-Unnamed_6
Caption: putative target proteins along with the 13 active compounds were captured by using TCMSP (Table-S**2**)  Additional file 2: Table-S2. Result of 168 putative target proteins of GpM
Genes (160): DIO1 HAS2 AR ACHE CXCL11 NFKBIA PSMD3 ABCG1 PPARA MMP2 E2F1 IL1A ADRB2 CCL2 CHEK2 CYP1A1 PCOLCE THBD NCOA2 NR3C2 XDH RUNX1T1 PRKCA CASP9 ERBB3 MAPK14 MAPK1 PRKCB TGFB1 CYP1A2 FOS E2F2 CDKN1A EGFR CAV1 SCN5A CXCL8 HSP90AB1 NFE2L2 CXCL10 NOS2 ALOX5 RASA1 PRKACA IGF2 BAX GSTM1 JUN MMP3 IL2 RB1 NOS3 PIM1 HIF1A PPARD ODC1 BIRC5 IL1B NCF1 PTGER3 PGR CHEK1 HMOX1 BCL2L1 PON1 CCND1 PARP1 PLAU CASP3 F10 INSR AKR1B10 RUNX2 IL10 CTSD ELK1 SELE RASSF1 CASP8 COL8A1 PTGS2 GSTP1 KCNH2 CCNB1 IL6 ICAM1 DUOX2 ABAT IFNG ESR1 TNF HSPA5 GSK3B PPARG ERBB2 DPP4 MYC RELA AKT1 GABRA1 CYP3A4 ACP3 PLAT POR TOP2A CYP1B1 NCOA1 NR1I2 BCL2 F2 HSF1 IGFBP3 PIK3CG SOD1 AHSA1 MAOB ADH1A SULT1E1 ADH1C MPO CD40LG F7 NKX3-1 SLC2A4 RAF1 ACACA PTGS1 NPEPPS CAMKK2 HSPB1 TOP1 VCAM1 SPACA3 RXRA MMP1 SERPINE1 CHUK MMP9 ADH1B NR1I3 EGF MGAM DCAF5 ESR2 HK2 CXCL2 TP53 CCNA2 SPP1 CLDN4 STAT1 IRF1 GJA1 COL19A1 F3 GSTM2 AHR PRSS1 VEGFA EIF6

Column: 12906_2022_3534_MOESM3_ESM.xlsx-AD-associated_proteins-Unnamed_1
Caption: 1 (ABCG1), acetylcholinesterase (ACHE), alcohol dehydrogenase 1C (ADH1C), cytochrome P450 1A2 (CYP1A2), cytochrome P450 **3**  Additional file 3: Table-S3. 722 AD-associated target proteins of Homo sapiens from OMIM, TTD and Gene Cards were regarded as the substantially contributing proteins
Genes (59): ACHE SLC22A4 CYP2C19 BCHE GABRG2 HTR6 CHRM1 HTR3A GABBR1 CYP2A6 NOS1 UGT1A4 CHRM4 DRD3 SLC47A1 GRK2 SLC9A1 CYP2C9 DRD5 APP GRIN2B CYP2B6 NFKB1 DRD2 CHRM3 CYP3A4 DRD4 CYP1A2 ABCG1 ORM1 ADRA2B SLC6A4 CYP2E1 CYP3A5 ALB SLC22A1 ADRA1A FMO3 CHRNA7 HRH1 SLC22A3 HTR2A ADRA1D CYP2D6 ABCB1 SLC22A2 TNFAIP6 CYP3A7 CHRNA10 HTR1A KCNH2 IL1B CYP3A43 HTR2C GLRA1 ADRA2A GRIN1 CHRM2 ADRA1B

Column: 12906_2022_3534_MOESM3_ESM.xlsx-AD-associated_proteins-Unnamed_2
Genes (100): PDE4D HSP90AA1 PDGFRB RAC1 LPO ADORA2B P2RY6 BRD4 GRIA1 FLNA SSTR3 APP HTR2C BACE1 NGF DRD2 LEPR AGTR1 PTGES HTR6 HTR1A NCAM1 HRH3 NGFR CSF3R PRKCE SLC18A2 HTR2A IKBKB MAOB GRIN2B AGER CACNA1D SNCA PLA2G7 ESR2 ADORA2A INSR ANGPT2 RARB GRIN1 SSTR5 CHRNA4 MC4R IL1B CACNA1C MAPT TARDBP SSTR1 CAPN2 CHRM2 SSTR4 TOP2A SLC6A4 FLT4 PPARG CHRM1 PPARD PPP1CB ANGPT1 ADRA2C TSPO FGFR3 HRH1 MST1R SIGMAR1 CHRM5 P2RX7 KIT MTNR1A CHRNA7 KCNN4 GRIN2A KDR HSD11B1 CHRM3 TNFRSF4 MAPK12 TRPV6 MAOA CHRNB2 HTR1D MET CHRNB4 FGFR1 PTGFR PTGS2 BCHE HTR7 CCR2 MERTK SSTR2 RARA TMEM97 APH1A CTSB HTR4 HPGDS HTR1B PLG

Column: 12906_2022_3534_MOESM3_ESM.xlsx-Intersection_proteins-Table-S3_The_intersection_proteins_between_the_putative_target_proteins_and_AD-associated_proteins_from_the_Venn_diagram
Genes (18): KCNH2 HSPB1 IL6 ADH1C PON1 ABCG1 CYP1A2 ESR2 ACHE CYP3A4 IL1B PPARD INSR NCF1 PLAU IL10 EGFR NOS3
